Paper: PMC4156788
Source: Rummagene, which extracts columns of genes from supplementary tables. Genes are given as human symbols even where the study used another organism, and not in the table's order.

Column: 10897_2014_Article_9737.nxml--Gene
Caption: a report listing 37 selected variants, a portion of which is shown in Table **II**  Selected variants from 23andMe report and Genome Sciences Centre analysisPKHD1LDLRNF1TRPS1VWFAPOBCYP19A1
Genes (7): APOB, CYP19A1, LDLR, NF1, PKHD1, TRPS1, VWF
